Paper: PMC12555783
Source: Rummagene, which extracts columns of genes from supplementary tables. Genes are given as human symbols even where the study used another organism, and not in the table's order.

Column: mmc1.docx-1-Receptor
Genes (7): AKT1, PIK3CA, BCL2, JAK2, CCND1, HSP90AA1, EGFR
